Paper: PMC11146596 (part 1 of 4)
Source: Rummagene, which extracts columns of genes from supplementary tables. Genes are given as human symbols even where the study used another organism, and not in the table's order.

Column: SUPPLEMENTAL_FIGS.pdf-1-Unnamed_0
Genes (6): DMAP1, ACTL6A, RUVBL2, YEATS4, RUVBL1, ACTR6

Column: SUPPLEMENTAL_FIGS.pdf-3-Unnamed_0
Genes (10): MORF4L2, MRGBP, TRRAP, EP400, BRD8, ING3, EPC1, MORF4L1, EPC2, MEAF6

Column: SUPPLEMENTAL_FIGS.pdf-4-EPC2
Genes (6): TRRAP, MORF4L1, MRGBP, ING3, MEAF6, MORF4L2

Column: SUPPLEMENTAL_FIGS.pdf-8-AK1_ANKRA2
Genes (6): APP, CDKN2A, CDH13, BAX, CDKN1A, ATF3

Column: SUPPLEMENTAL_FIGS.pdf-9-CTSD
Genes (8): CTSF, GADD45A, FUCA1, MXD4, MDM2, FDXR, IP6K2, ITGB4

Column: SUPPLEMENTAL_FIGS.pdf-10-NINJ1
Genes (6): PHLDA3, SAT1, RPS27L, OSGIN1, PROCR, STEAP3

Column: Supplemental_Table_S1.xlsx-shYL1_vs_SCR_d6-rowname
Genes (1815): ADSS1, TRABD2B, HDAC9, VGF, MICALL2, GLT8D2, CDH11, CCDC191, SYNC, RAB41, C1QTNF6, RTN4R, KCNAB3, LIPH, PNPLA4, PRICKLE1, PCDH19, PDE3B, ARHGEF39, GDPD3, WNT3, NPHP1, SAMD15, SAMTOR, SMCO4, SLC46A3, FBXO5, GALNT12, PLCD1, GTF2H5, PIK3IP1, F8, PCDHB7, PLP1, ZNF608, B3GNT9, C5orf63, PSMC3IP, AKR1B10, C2orf81, ACAN, HES1, ARHGAP11A, PSORS1C1, ADAMTS12, SATB1, ZNF460, PGF, MAP2, OAS2, KRT12, LAT2, HMGCL, MUC6, MCM10, PIM1, CYP4F3, GBP2, FANCI, ECT2, DGAT1, POPDC1, H4C11, P2RX6, MCIDAS, FOXD3, ZNF730, COL18A1, PCDHB3, MAGI2, CASP1, ELF3, CCHCR1, BRI3BP, APC2, TTLL7, DUSP6, FTH1, RHOQ, EPHA4, P2RX7, FBXO43, DNAAF11, TM4SF1, SELENOM, COQ2, COL4A5, MOB3B, ARL14EPL, PTPRQ, H4C12, ARID5B, IDUA, PPP1R9A, RUNX2, MXD3, RAD54L, KRT18, KIF22, EPHX3, SOX4, TM7SF2, LRRC75A, FKBP14, CCDC30, BZW1, DERL3, FMO5, LPCAT2, CDHR5, FBLN1, SLC37A4, KLHL3, GABARAPL1, HTATIP2, MAPK15, SLC41A2, LY96, BLVRB, ATP2B4, PHF10, ZSCAN30, TBL1X, NKAIN1, TMPRSS11E, CTSA, ABCC3, RNF207, CAMK1D, ARMH4, KLHL24, NCALD, TMEM238, MXD4, C18orf54, LRRC8C, KCNQ5, NGF, BHLHE41, TGFBR2, CCDC28B, GLIPR2, SPARC, CDCA3, ABCA12, RUMY3, CYTH4, ZNF888, HRK, ZIC3, CHST2, COL5A3, RET, DHRS12, IGF2, ITK, IRX5, SMAGP, LAMP2, TAMALIN, DAB2, HLA-DPB1, IGFBP5, MBNL2, AMH, CTSD, MND1, CHTF18, SPATA25, TMEM200C, HLA-DRB4, ERVV-1, TRIB2, CA8, PSMB10, CCDC92, CTSH, ANO1, PSAT1, CYP2C18, CDK6, KHK, REEP6, DMRTA1, PAQR4, INCENP, SLAMF7, CBY1, HFE, ATOSA, TUBG1, RBKS, DAAM2, CST7, NLRP3, PIK3C2B, CCNA1, NEIL3, HJURP, HNMT, CACNA1E, TERT, NUP210, FZD8, ERVV-2, LRP1, GPR4, GABARAP, KREMEN1, GNB3, PTPRJ, TTLL1, TRIM22, SLC35F1, MMP24, RAD23A, ROS1, LRRC27, HSD17B10, TXK, ASB2, NHLH2, GPR153, B3GNT7, PCSK5, PCDHB15, DYNLT5, RAB27B, AQP1, SLC30A4, GAD1, DOK2, ARL14, TINCR, EMP1, TMEM86A, CDT1, SUGCT, TAPBP, SLC7A2, GBP1, HLA-DRB3, LIPA, GASK1B, HCAR2, ARID5A, SESN1, GJA5, POP7, KIAA1958, CHODL, MCCD1, FIBCD1, SIPA1L2, DAAM1, RRM2, RBP1, DPF1, TPP1, SPATA6L, KDM5B, XKR3, DLC1, BATF3, IQUB, SYT5, ITGBL1, WBP1L, AGBL2, NKIRAS2, SEMA3C, GTF2IRD2, CDC25C, PHF7, KLF9, GRB14, SYTL5, PRKAA2, PAX8, ZC3H6, DISC1, BRCA2, COL5A2, KANK3, SCN2A, IL36B, HLA-DMB, AKAP5, TP53INP1, LIMK1, C1orf198, ELAVL2, TMPRSS5, POLR3GL, ARHGAP33, ATOH8, ACP5, GRAMD4, PCDHB14, SCARF2, PLAT, ENTPD7, TNFRSF10C, SOD2, RAPSN, NXPH2, ERFE, ASNS, FANCA, ZNF846, MUC15, MCF2L2, STARD8, CCPG1, MAP3K15, RECQL4, FBLN7, NFIB, DNASE1L1, WDR62, HAUS7, WFDC13, DUSP5, PTPRZ1, RBPMS2, KMO, CEND1, ZNF695, ITGA10, KLHL22, RPS6KA1, ASTN1, C11orf96, MMP2, SLC44A2, NHERF1, SOX5, LAMC1, TNFAIP6, ERMN, SNAP91, CYB5R2, POLQ, MDM2, IL24, H2AC19, MAML2, CENPO, BICDL1, PPARD, HEPH, COL1A1, SSUH2, NPBWR1, MSRB2, NAALADL2, VAMP5, CERS4, PLA2G4A, ERCC6L, PPIC, HPDL, DCHS1, COL4A4, KIF6, ADAM11, AOC3, AXL, MFSD12, ERAP2, UBE2C, CDH8, ZNF471, H2AC6, COPZ2, C1QL4, MGAM, ORAI3, WDR90, ITGB1BP2, CACNA1C, LURAP1L, PYGM, SAPCD1, HECW1, ARSD, UBA7, AFAP1, PDE11A, PCDHB10, MFGE8, COL22A1, NFATC2, DDIAS, TMC6, SAPCD2, AKR1C3, JPH1, ERRFI1, ALDH16A1, ENPP5, GTF2IRD2B, FGF14, TEAD4, HMGB2, NINJ1, ATP10B, IL32, KIF11, COL4A1, SGCA, GREB1, COL28A1, CCDC184, CAPN14, MGMT, PLAAT4, HLA-F, BMF, CLSTN2, DAPK1, SLC25A15, GPRC5C, SPON1, CADPS, HASPIN, NECTIN4, RAPGEFL1, VAX1, KCNB1, CDH6, PROS1, ZSCAN31, HLA-B, SLCO4A1, PI3, MEIS3, IGFBP1, COLQ, TSPOAP1, ASXL3, AUNIP, MROH6, MOCOS, IL11, ZNF664, PLB1, IFIT2, TMPO, TCEA3, TP73, RAB31, TSNAXIP1, CTDSPL, TMEM80, CERS1, NAPRT, RAB38, TUB, PROX1, BEND3, MERTK, MOG, GRIP1, MID1IP1, AFF2, FANK1, CYP2C19, LRRC20, LONRF3, NXPH4, RBPMS, ANKRD34A, PPARA, RNF152, LHX6, SNN, TRABD2A, BLK, EIF2AK3, HSPB8, SPATA18, FN3K, GALNS, ODAD4, NOTCH3, CYP46A1, DNAH2, RFX8, PAQR8, CENPV, GTPBP3, ANKRD33B, GNG7, POLE, TK1, ROR1, JAM2, RTL5, SLC25A20, LSAMP, PROCR, DKK3, MC1R, HLA-DQB2, PIP5KL1, MCC, FAT4, OTUD7A, ZNF563, MEGF10, HSPG2, AQP6, DRC9, KALRN, NLRP10, OPTN, HROB, ZNF793, KIAA1217, BLM, MARCHF4, SPOCK3, ACAP1, CP, EXO1, CALB1, CDKL2, SFXN3, MAP3K7CL, NEO1, CLEC11A, PANK1, TMEM64, CPVL, E2F1, RASGEF1B, CYB5D2, ADGRE1, ANGPTL2, OASL, XKR4, ANKRD9, C4orf46, C20orf204, ZFYVE1, MBP, FAM227A, CYP2S1, PCDHA9, POPDC2, SNAI2, TMEM178B, GLIPR1, TEKTIP1, MYBL2, FAM228B, CDCA7L, CDCP1, ADRB2, MKRN3, GPR3, SLAIN1, NCKAP5, ADCY3, GRIN3B, CFAP65, CEP72, ESPL1, IFT70A, L3HYPDH, NR4A1, PKD2, CFAP300, SYNE3, SHISAL1, TUBB6, ZNF429, CDKN1C, VPS41, PLEKHB1, STAT4, SLC9A9, BARD1, PSAP, TONSL, H2AC18, RGL1, TRAPPC6A, BST1, SLC25A10, CGB5, COXFA4L3, SAT1, ZFP14, CACFD1, SCX, RPS27L, SULF2, HLA-E, C1QL1, GLDC, CENPI, DNMT1, BBOF1, CALCOCO1, SUV39H1, RAPGEF5, PSD4, HAUS5, CA9, PITPNC1, THOP1, PLXDC2, SIX4, MTMR1, ST3GAL5, SPATA24, BCL2, RASA4, FABP4, CLIC2, SLC16A4, ANKFN1, CCDC85C, ARLN, STMN4, GZMB, ANKRA2, EVA1B, PDE2A, NR2F6, OTUD4, PSRC1, CDC20, GPR85, KCNA7, NREP, SLC12A8, ROPN1, RGMB, GABRG3, TMEM8B, TRIM69, FAM229B, NRGN, CFAP68, ADAMTS15, ITPRIPL1, PBX1, SP8, SPNS2, CA2, VN1R1, EDN1, ARL6IP6, PIEZO2, PCDHB16, MZT1, COL9A3, KRCC1, CYP2C9, KRT85, NCOR2, IFIT3, HSPA12A, DTL, PXYLP1, HELLS, CHAF1A, PCDHA4, CDC42BPG, FOLR3, GPRC5B, IVL, TRIM2, NCAPG2, MAFB, ZNF726, PCDHB13, CFAP58, PDXP, ANO8, SERPINH1, GJC2, AK5, IMMP2L, ARFGEF3, TFCP2L1, FREM2, E2F8, FLVCR2, CCNG2, DCBLD1, FAM47E, PLXNA2, RUMY2, TAP1, HOXC13, MOXD1, MEGF6, RPRM, PRRX1, HMMR, PLA2G4C, LMNB1, CLSPN, ADGRB2, CDKN1A, BBC3, INHBE, CCN5, SKA3, PROSER2, CEP112, TRIM7, RCAN2, NMRK1, ADGRV1, FSTL1, TEX15, CENPK, KRT81, SAMD9L, GALNT2, CAPG, ZNF628, ADGRD1, CHAC1, PLXDC1, SRGAP3, PLEKHS1, ASAP3, RRAS, NEURL1B, KLF5, SLC37A1, CPAP, FANCE, MMP8, MMP23B, ADGRB3, BDKRB2, RHOU, SLC16A12, COL24A1, RNASEL, MRAS, SLC25A19, INKA2, FBXO32, SEMA3E, IL36RN, ATP8A2, MGLL, DIAPH3, DNMBP, CNTN1, SLC8A1, ABCB4, ZNF415, EXPH5, CCL2, ST6GALNAC5, VGLL4, RMDN2, TMEM255A, CEP126, NRN1, JAG1, BUB1, EFR3B, SHROOM1, TNFSF10, MAP6, SLC1A5, GATA6, PTPRN, NRP2, PI15, SULF1, PBXIP1, TMEM45A, KCTD15, FRRS1, ZNF540, PLPP7, ZNF763, NGFR, TMCO6, CNKSR2, APH1B, SLC2A12, C5orf46, CARMIL2, SSC5D, MYL9, ANXA4, APOBEC3A, CFAP96, GPX3, THBS2, ZDHHC1, LGI2, RAB39A, YPEL4, CPOX, MYH2, FMNL1, CAPS, TF, CDH19, EIF4EBP1, CDK2, FUT1, FOXC2, UHRF1, RAPGEF3, CCDC74B, SBSN, FAM222A, LINGO2, EGR2, STARD5, DCLRE1B, DDO, H4C16, ETV1, ACSL5, FAM167A, HES2, NFASC, LYL1, SESN3, LRFN1, CDH18, SACK1E, CENPH, PLCB1, GXYLT2, HLA-DOA, ZNF665, PCYOX1L, TMEM273, TNIK, TOP2A, ADAMTS5, CDH4, SOWAHC, NPTX1, GJB3, MAFF, ZNF620, KRABD5, DHRS3, PLEKHG1, DDR1, IFTAP, ADA, MYRF, ZNF641, SLC2A11, MMP11, KLHL29, ALDH3B1, FBXO16, RIPK4, RRAGB, RAB36, CCRL2, RASEF, PRICKLE2, H2AX, SLITRK3, LRRC23, OGFRL1, VSIG10L, CDCA7, DYRK1B, SLC26A1, IFT81, FAM13C, GAL3ST4, SCN5A, SNRPA, ADCY8, ID3, TCN1, PSG1, TEDC2, GNS, TSGA10, BICC1, IQSEC2, SOX6, CSPG4, TEX19, EMC10, SUSD1, ZNF713, EML1, LMTK3, CCDC40, UCP2, RFPL4A, DUSP16, ROPN1B, TMEM201, CSF1, CERCAM, DRAM1, H2AC20, NIM1K, ENTREP1, LRP8, TEDC1, ZSCAN18, PROB1, TMED4, NATD1, FBXO44, WDFY2, RAB32, CD109, CFAP263, IFT27, MMP24OS, SLC30A3, GAA, BTBD8, THSD7A, IFIT1, CHURC1, KRTAP2-3, TMEM47, ANKRD29, ACD, C21orf58, PCDHA3, LRRTM2, NDST3, FHIT, LRRC73, TRIB3, NEXN, CNIH2, TUFM, PIMREG, PTPRO, RHBDF2, MAP1LC3C, BDH1, SEMA3D, ROBO2, APOL3, CRYAB, ZIC2, CYP27B1, PCYT1B, CHRFAM7A, PLIN4, SERPINE1, SSRP1, TLR4, RIMS2, REEP2, MIMS2, TRPM8, PAPPA, LMNB2, ROBO4, CLDN1, IRS2, MKX, ATAD5, HMGA1, ASPNAT, GLIS1, RYR2, LRP1B, USP53, NTN4, GPRIN1, GABRA2, POU3F2, IL6, SEL1L3, GMCL1, SLC43A2, CDCA5, DYNLRB1, ANKEF1, CITED1, PDE7B, WFDC3, C1S, PDGFB, BTBD19, SGCZ, DOK6, ANTXR2, CARF, LDLRAD4, PHF19, FAM110A, ABCA1, SEMA4F, ASF1B, PLEKHA7, ISG15, RBM24, CIT, CGB8, NMT2, CFAP184, PTGES, FANCB, RUMY1, CRABP2, DOP1B, FOXE1, GCH1, TNIP3, POC1A, B4GALT6, PAQR6, UGCG, ANOS1, ADAM8, TMEM132B, CAPNS2, BMP6, CRHBP, IL15RA, SPAG4, SPNS3, CDK1, RFTN2, PM20D2, GPT2, GPNMB, E2F2, PTGFR, ATP6V0C, GPM6A, SHISA4, SCT, H4C1, ARHGAP26, DCLK1, PCDHB9, KIAA1671, ADGRL3, TGFB1, FEZ1, MARCHF11, IL1RAP, ADPRH, FOXM1, ZNF774, RNF170, IGFBP6, BOP1, GINS4, TRANK1, FAM177B, INPP5D, RAB28, TGM2, SYNPO, ZBBX, MROH2A, HLA-C, SAMD14, CREBRF, NIPSNAP1, SRPX2, TNFRSF9, MTURN, SPOCK1, KIRREL1, PDGFD, JDP2, EME1, ARRB2, VWA5B2, DNAI3, TRIM9, TRIM58, SPTBN5, CEP85, CENPM, CLEC2B, HLA-DQB1, PWWP3B, ELFN2, TMEM67, AURKA, LARGE1, STOX2, MYO15B, IL31RA, MTHFD2, PRSS53, TKTL1, DYNC1I1, MAP7, SLC25A42, EPHA3, CCDC85A, RHEBL1, KIF21B, TBC1D8B, C1orf56, H6PD, TXNRD3, GRAMD2B, CLCA2, MUC19, ANKRD55, BBS2, PINLYP, NPAS3, PCDHB8, SPRY4, TBC1D24, MUC1, DCDC2, SECTM1, MATN2, HCAR1, MACROD1, LYST, CYP4F2, F2RL2, CYP27A1, CBX7, FCGRT, CRISPLD2, KIF4B, LGALS3, BCL2A1, PHGDH, TGFB3, NUP58, LMLN, FAM241A, CGB7, SLC1A1, VASH1, PCDHB6, FSTL3, SPTB, ECM2, EDIL3, PNLIPRP3, ST6GAL2, TMEM255B, GOPC, MCM2, DYNC2I1, NR3C2, TMC4, SYNGR1, LILRA6, PCK2, ZNF862, TSPAN9, ENOSF1, CTSS, ADAM23, UNC5C, LRRC7, ESR2, NUDT14, SH2D2A, CAPN15, EVI5L, CLIP3, GCNT3, TMEM169, HGSNAT, TOGARAM2, BMP1, SH3BGR, TFEB, CD74, NUDT8, MYO19, SH3RF3, PRDM1, FCGR2A, PRUNE2, CEP55, AKAP6, XK, H2BC21, VPS72, PTCHD4, ARHGEF28, MFSD2B, CORO2B, PRTG, VSX1, ACTA2, MSX2, PAMR1, DDN, P3H2, CCDC159, NPTXR, PDCD4, SH3RF2, NDOR1, ATP6V1G1, CDC42EP2, NCAPH, RTP3, C5orf34, ATAD3B, KIF15, S100A3, DDX11, H2BC18, OSCP1, PCDHA2, KLHL4, PRC1, SYNE2, GRIN2A, ABAT, ARHGAP11B, TROAP, VGLL2, POLD1, FPR1, RASSF5, LZTS1, PRSS21, CDH10, SPIN4, THEM6, GRIK2, SCG2, SORBS3, CNNM1, SLITRK5, NCAPG, IFIH1, BORCS7, IFI6, NFE2, ADAMTS7, RAG1, DNAH1, TEX29, COL11A1, ATP7B, JUP, HYKK, RASSF4, TPD52, KCTD8, SLC44A5, PHF21B, HIC1, ADAP1, LRRC8B, SPOCD1, XRCC3, SFN, GAP43, NET1, PAM, WHRN, PYROXD2, ADAMTS14, CPQ, IGSF9B, VSIR, OLFML2A, LASP1NB, OSBPL6, AGA, CCDC150, EEIG1, NACAD, CCDC148, GLB1, WNT9A, RBM43, CPA4, ESRP2, SPEF2, NEK11, FOXD1, NOXRED1, PBK, PTPRR, CD320, BIK, MAF, CTSO, EPSTI1, HOXA5, SOX18, MSH5, MGP, CLDN16, COPS9, CAPN12, FAM234A, PRR22, PNRC1, ICA1, H4C15, TENM1, FAS, SH3GL3, AMN, PCDHGC5, PLA2R1, REEP4, CD276, BLTP3A, H4C14, SIRPB1, SORBS2, RPS6KL1, SCML1, ADAMTSL1, CD2AP, CD274, THBD, ZNF610, CCDC74A, GRK6, SLFN13, NTPCR, DCST1, ORC1, TIMP2, ATF3, SIRT4, CITED4, CPNE7, PCDHGA1, PCDHB4, ZNF787, CMBL, CDC42EP5, TMEM229B, FAM131C, IQCN, DNAH7, BOK, ANGPT4, PPM1H, PEX39, WBP1, TP53TG3B, DBF4B, DVL1, DMBT1, SEZ6L2, NPAS2, SLFN11, LIN7A, RAB3B, PIERCE2, WNK4, EGFL7, FETUB, ZNF362, DEPP1, TXNIP, DOCK4, C14orf132, PTCHD1, PSCA, UBE2S, YPEL5, ZNF469, SGO1, TGFBI, HLA-DRA, KIAA1755, SSBP2, NALCN, KIAA0513, DYNC2LI1, BEND6, TPM1, FRAS1, S100B, GIMAP2, MAST1, MAPRE3, ADGRF1, CFI, ABLIM1, CACNA2D2, DENND2C, OPRD1, ONECUT2, GLYCTK, PDGFRB, HEG1, STIL, ZNF598, SLIT3, ABCA7, KIT, H3C6, DNAL4, ITGB4, JADE1, MSX1, GNAZ, EZH2, PLXNB2, MLYCD, GBP4, EFEMP2, NOSTRIN, GCNT1, LRRC15, CNGB1, PIF1, SLC7A11, C1orf21, PYCR1, HOXA6, CCDC122, GNAO1, FDXR, FHDC1, NDRG4, EXD3, LAMB3, PCDHB11, ZNF367, DNAI4, TUBA4A, MYB, IL17RE, RIT1, APLP1, LAMA3, APLN, RUFY3, SYT12, AKR1C4, SEPTIN4, SPACA9, KLF16, CBS, COL5A1, TSPAN10, IFITM10, MARCHF1, CATSPERQ, ASRGL1, FLT4, NOL4, SLC29A1, MAP7D2, CADM4, EDA2R, DDX60L, ACKR3, PHPT1, H2BC12L, KITLG, RGS9, HLA-DRB1, FCRLA, LRGUK, BTN3A3, CRISPLD1, ANKRD10, FBXO36, ST6GALNAC2, DLEU7, ADAMTS2, ST8SIA1, DUOX1, CCNA2, ALDH1L2, GFI1, HLA-DMA, DISP1, HMGN5, DNAJC28, YPEL2, CBX2, HLA-A, NEFL, KLLN, CGB1, PAK6, EPB41L4A, SUMF1, GRIN2C, GXYLT1, OSGIN1, KIF14, B2M, ATP8B4, ADCY1, KIF26B, KCTD16, CXXC5, LTB4R, ZNF491, RECK, TRAF1, FOSB, TIE1, TCF19, TMEM154, MME, CNN1, MMP12, DIO2, LILRB3, BTN3A2, ADM5, KLHDC3, CTSE, PITX1, SH3BP4, CHST6, DZIP1L, NSD2, SH2D5, FUCA1, PSD3, ASPM, ACYP2, NTF4, PIK3R3, KCNK13, DEPDC1B, FAM111B, ZNF396, PIH1D2, MAP1A, ATAD2, TLR2, WDR31, EMX2, ZNF554, ZNF528, H2BC5, FN1, SLC38A1, C22orf23, MYOZ2, CARD6, TMEM87B, TIGAR, ARVCF, OTOGL, AURKB, CDC45, HBP1, ID2, RBMS3, SYTL1, KRTAP5-1, NADSYN1, KLHL15, C1QTNF1, RUNX1T1, C3, SORCS3, PLPPR4, HLA-DRB5, ANLN, SIGLEC15, CBLB, FBXL6, TMTC1, ITGA1, KIAA0040, FRMPD4, STON1, DTX4, TRIM29, DAZAP1, ZNF22, MR1, PDLIM1, FBN1, THSD1, LFNG, ARNT2, LGALS3BP, RFC3, PRELID3A, IFI44L, SYNE1, AHRR, ADAM12, GOLGA8O, NEU1, TGFB2, CSMD2, DLL4, CEP19, ANP32E, NDP, CGB2, SEMA3A, SLC30A4-AS1, HSF4, CTSF, ABCB5, MAN2B2, PIERCE1, PKN3, DUSP19, SEH1L, LUM, RTP4, ALDH1A1, C6orf58, GCNA, DOK1, PKD1L2, ARID3B, H2BC12, FYB1, FOXG1, SLC43A1, BAZ2B, DCAF12L2, DACT1, IFI27L2, TRIM59, CTH, EGFR, DBP, KCNH1, CFH, NAT2, RAB11FIP4, FGF5, ZNF497, TEK, RNF150, APOBEC3C, DRAXIN, SAMD1, RNF126, SERPINI1, SDC3, SYTL2, JAZF1, MNX1, COL8A1, TOB1, ZNF804A, UBALD2, WASHC3, P4HA1, TMEM71, SPAG5, OLFML2B, LRMDA, FOXL2NB, PARM1, KIFC1, COL4A6, HLA-DQA1, TNFRSF19, SYT11, TMOD1, KRT34, TELO2, TNFRSF14, MARCHF3, LRRC17, ZIC5, BCL2L12, TP53TG3D, ODAPH, ARC, CYBB, MT1F, KLHL23, DENND6B, RFPL4AL1, ELAPOR1, GOLGA8N, RUMY4, GAS1, LACTB, CCN4, GABRB2, TUBB8, SDSL, GOLGA7B, TESPA1, RARB, FST, PHLDB2, MAMDC2, DRD2, TACC3, TLR3, HGH1, C2CD2L, MESP1, HECW2, DRD4, LMCD1, S100Z, SLC44A3, BDH2, GPC1, SAXO2, XRCC2, HOMEZ, NFATC4, F11R, ING4, ZNF536, SIRPA, H3C4, DYSF, AREG, PCDHA7, SAMD11, L1CAM, SLCO3A1, GPR37, TMPRSS15, CLU, TMEM59L, OLIG1, PLK1, S1PR1, KLHL8, TFAP4, TMPPE, IQGAP3, QPCT, IKZF2, ADHFE1, RPS6KA5, GALNT13, KNTC1, FAM78B, MXRA5, MMP19, VMAC, SLFN5, GPR157, BTG2, CCDC15, PPP2R2B, CCDC121, KY, PXN, FES, PKMYT1, PDE4D, SV2B, PSMB9, H4C8, SLC1A4, ETV4, SLC16A2, CA11, SKP2, ALDOC, FGFR4, CDKN2D, RGS6, B3GALT2, KIF18B, WAS, TMEM150A, JAKMIP2, NCAPD2, FERMT1, NEDD4L, SLC25A27, LOXL4, ZNF525, ATG9B, CSMD3, ETV5, PPP2R3B, HMCN1, STAMBPL1, PLS1, IL15, DIPK1B, TGM5, SPIRE2, TCP11L2, CDCA8, NBEAL2, HLA-DPA1, CPT1C, FKBP5, TMEFF2, ALS2CL, CADM2, TMEM88, PARP8, EXOSC6

Column: Supplemental_Table_S1.xlsx-shP400_vs_SCR_d6-Gene
Genes (1196): XYLT1, C1orf21, LMTK3, TRABD2A, PTPRE, GRIN2D, KDM4B, CERS4, HLA-DRB1, MARCKSL1, TBKBP1, CHAC1, GCLM, JDP2, LFNG, RAB36, ALDH5A1, ADCK1, ELFN2, CITED1, ADA, SOX11, CD38, ADGRB2, FRMD4A, GAS1, TDRP, PLEKHB1, SMPD3, CA9, LTBP3, GIPR, GLDC, IDUA, YPEL2, ANO1, CCDC74A, GPR153, EXO1, SOX4, ANKRD30A, PLCD3, CCDC74B, H2BC5, APLN, S1PR3, ULK1, OBSL1, SEMA3A, GPT, IL1RAP, IVL, CD160, SOX5, SESN1, SPARC, ABCB5, RNF122, TTC9B, GSN, ZNF429, IGFBP5, INHBB, SLCO5A1, SH3BP4, CA11, ACAD10, ZNF536, EMC10, CLDN20, SH3RF3, COL7A1, PRDM1, FANCB, GRIN2A, TMED4, CCDC159, COX7A1, NPDC1, ORC1, GRAMD1B, IGFN1, LRFN1, SEMA3G, ADGRL1, TMEM178B, JAG1, HSPG2, CDK5R2, CUEDC1, COL4A1, EGR2, MBNL2, ZNF695, IZUMO4, ZNF185, BMP6, IGF2, ZNF425, CTXN1, MST1, NUTM2B, CD274, MYO15B, SHOC1, KPTN, SH3RF2, TSPAN1, CYP4F2, LAMA4, ZNF846, OR2L13, ZNF606, CBLB, LMBR1L, CCDC40, TCAF2, RCN3, NEDD9, FLRT3, L3HYPDH, MMP19, ZNF862, BNIP3, AHNAK, PMEPA1, RNF44, NDC80, SGCD, RHOF, RNASEK, CXXC5, TGM2, PRUNE2, NEMP1, OGFOD2, SLC26A1, RASIP1, SEC31B, ENKUR, PCDHB13, SALL2, SAMD15, HLA-B, TNFRSF9, HLA-DOA, TMEM8B, HLA-DQB1, RNF208, EEIG1, JAM2, SLC16A9, SLC7A11, BCL2L2-PABPN1, COL4A5, RHOBTB1, TFPI2, KLHL4, FCGRT, PNRC1, SPACA9, FBXL16, ABCA2, H1-2, PAIP2B, NEBL, STMN3, MDGA1, CA8, ARSD, VMAC, EFEMP2, RNF39, LBR, DGKQ, TF, HLA-DOB, GRB10, SYTL2, FUCA1, MAP3K10, MTHFD2, GAB3, TMEM86A, CADM4, NLRX1, ZNF596, DDR2, EVL, BBOF1, HLA-DPB1, TRIM22, PTCHD4, TNFSF13B, D2HGDH, SPACA6, ICAM5, TSKU, MYPN, CFI, BCL2A1, TEKTIP1, SORBS2, CCDC9B, DYNLRB1, ARID5B, CEP19, FBXW12, PCDHB7, PRB1, HOMEZ, ARSA, EVI5L, SEMA3B, COL24A1, SEPTIN11, PRSS23, MOG, SPNS1, MIB2, SEMA4G, ZSCAN18, SMCO4, AOX1, RALGPS1, CARF, SPEF1, ADAMTS2, MT1E, PCDHA1, GPER1, HACD4, ING4, CCDC191, LYPD1, LCOR, FAM162A, COL9A2, NELL2, MUC1, ARG2, FAM227A, GSTM1, POLQ, MTPN, MYO1D, SLC30A4-AS1, FAM167A, PCSK4, CFAP410, ZFHX2, SYNPO2L, ZC3H6, SPATA25, MFAP3, C12orf76, ZSWIM4, CTSO, KRTAP5-1, HLA-DRA, MAP1A, SPATA18, TMPRSS5, DUOX1, GTF2IRD2, NEO1, CTSF, RIMS2, DUSP16, HOXA6, MAP6, HMCN1, ANP32E, PHETA1, AGTR1, CYSRT1, PIK3C2B, DTL, LILRA6, IL32, CARNMT1, ATAD2, GOLT1B, CAPN5, GEM, LRRC27, KDM3A, PRICKLE4, CCNA2, MAP1B, SLC46A3, ZNF804A, TK1, PGLS, COLGALT2, TRPM8, CDC45, SLC45A3, CCBE1, FOXO1, GIPC3, TYMS, CD74, ADAM23, BAMBI, GPR157, AP1M2, CRISPLD2, LGI4, FBXW9, TCN1, LINGO2, WDR97, STON1, ZNF460, PCDHB11, BHLHE41, TNFRSF14, HLA-DRB4, SCML1, TMEM47, SOWAHC, ZNF358, TMEM184A, WDR72, SLC25A15, NCKAP5, TMEM255A, CLASP1, DNAAF3, HOXA3, NPAS2, GAA, FHDC1, VSX1, MDM2, C1QTNF6, DIRAS1, IL15RA, TCTN2, NUDT19, ARHGEF28, POPDC1, TTYH3, SCN5A, RAPGEF4, IGF1, ATP8A2, WFDC3, SAXO2, SLCO4A1, E2F8, MOCOS, HSD17B10, NDP, IER5L, CDH4, RARB, ATF3, CDC25C, KCNA7, CSF3, SLC35F1, EXOC3L1, ERVFRD-1, GOLGA7B, TMEM175, PROB1, PTGES, SEMA6C, CBLN3, CORO6, TLCD3B, ZP1, FOS, DNAH1, CADM1, ZFYVE28, IQCN, INSC, PCDHB10, CACNA1A, SEPTIN3, SPEF2, EME2, FANK1, LSAMP, FOLH1, SLITRK6, ANKDD1B, ANXA3, SLC1A5, GALNT2, SOBP, BRI3BP, HSD11B1L, AKAP6, UBASH3B, PLXNA2, CEMIP, ASPNAT, SEMA6D, CITED2, H4C15, CCN1, PIP5KL1, TAPBP, TBC1D3C, BSN, RYR2, FOXD4L3, TMEM59L, ZEB2, ZNF471, SHC4, SHROOM4, HOXB8, PCDHA3, SOX6, SLC43A2, TBC1D3H, OTOGL, GAL3ST4, ARVCF, TENM2, LRP8, EVI2A, HOOK2, KREMEN1, TMEM80, CA2, ADRA1B, PNP, LIMD2, ARHGAP26, BBC3, ATP6V1B1, ARRDC4, CGB8, CPA4, TRIB2, SLC12A8, ZDHHC1, GPC1, NUDT14, TRIM58, PLPP4, PPFIBP2, RRM2, GOLGA8B, CEP55, UNC80, NOXA1, INHA, SRGAP3, NEDD4L, MTURN, MCUB, PAM, TPK1, DRD2, CD37, CCDC30, MEIS3, YPEL3, SMO, PLEKHG4, LMLN, THRB, IFT27, LRRTM2, NF2, PRB2, GLI4, PRKCE, TBC1D3, PARM1, CGB1, MT2A, KLHL3, ZBED11, KCNK12, ERLIN1, GRAMD4, MYH1, ZNF704, H1-0, TMEM145, FAM151B, KANK3, BMP1, VSTM4, BCAR3, SFR1, THBS3, SLC38A1, PLXNB2, TMEM200A, SPC25, SUMF1, DAAM1, HEXD, GLIS1, DACT1, ADAM12, PCDHB2, SLC8A1, SPOPL, COL9A3, MKI67, OIP5, PARP8, MMP24OS, SRRM3, SLC25A27, ARLN, INKA2, ABCA3, SORCS3, SIX5, ZNF608, ARHGDIB, CCN2, HCN3, CFAP251, CDHR2, LZTS3, GRIK2, SPAG4, SAT1, PPFIA3, KCNH5, ZNF154, ONECUT1, BTC, PBXIP1, SIPA1L2, RAP1GAP2, NCEH1, NRN1, VWA1, SLC25A40, GPC2, GABBR1, PPIC, JUP, DNAL4, RFX8, ZNF404, UBE2T, EGR1, OSCP1, MAP3K8, CHURC1, BCAN, CUBN, TP53TG3C, STPG3, TMEFF2, ERMN, ANLN, HLA-DPA1, ADGRL4, MXD4, NECTIN4, KLHL22, RAB38, DOCK5, RTN2, KLF9, VDR, CAPG, SCUBE3, SH2D2A, PDZRN3, HLA-DQA1, ZNF280B, STAMBPL1, ELAPOR2, GOLGA8A, VWA5B2, TMEM200C, CASZ1, WDR31, RUMY4, GPR158, DYNC2I1, RTL5, CES3, PKD1L2, HMG20B, RASSF4, YPEL1, PLXNB3, KCNQ5, LAT2, SYNC, NUF2, THBS1, ZCCHC24, ENGASE, ELAVL2, ZNF385A, MAFK, SPP1, SLC22A23, AHR, TMEM129, SRGN, MYH13, GRTP1, MGP, FCGR2A, CYP4F12, REEP1, HOXA4, NEURL2, WBP1, RASGEF1C, DNAH11, HIGD1A, IFITM10, FAM171A2, ANOS1, S1PR1, IQUB, ABCB9, GK, DNAI3, PRRG3, NRIP3, SHCBP1, TBC1D3G, LRRC73, CCNA1, ACAP1, ERBB3, SPIRE2, ADGRD1, PANX2, RNF152, ARL15, KCNAB2, ZNF665, HAP1, ZFHX3, SLC25A34, FGF1, SLC9A3, MBNL1, CTNND2, TNFRSF10C, ROS1, HMGB2, DCBLD1, HKDC1, SCAMP5, KREMEN2, RASEF, NICN1, TRIM2, ADCY8, PLSCR1, NR4A2, KDM6B, SLC35E4, ASAP3, CDKN3, STEAP1B, PLEKHG1, CCDC85A, SYNE3, KCNH3, MEGF8, THBS2, ZBBX, PCDHB6, SIRPB1, SH3YL1, SEMA3E, SCNN1D, SIRPA, TGFB3, MYH2, COL1A1, CYB5D2, GAP43, CLOCK, BRSK2, RDH5, P4HA1, TP53TG3D, MME, INSYN2B, PLEKHH1, GPR3, EFHB, KRT23, ZSCAN31, ATOSA, KIAA0040, ITM2A, TRAF1, TBC1D3F, PCDHA2, PIERCE1, MCC, CRYAB, PRRT2, KCNN3, CORO2A, TMEM74B, LMF1, SYNGR1, PGGHG, GSTZ1, CRIM1, VAX2, BARD1, OLFM2, MAP7D2, ADRB2, ARK2C, SLC27A5, KLLN, HLA-DQB2, CCDC88B, ANKRD36C, MMP2, TM4SF1, ITGB8, TGM5, EMP1, ST6GALNAC2, AP1G2, ATP7B, SERTAD4, SGMS2, STYK1, HOXA5, KIAA0513, FCRLA, DMPK, KIF14, PHLDA3, CHST3, PGM2, RAET1E, CERCAM, CXCL16, ZFP3, ADAM11, SPPL2B, RAG1, EDIL3, ZC3H12C, GAREM1, IFI6, PLEKHG4B, GABRG3, SLC22A17, MYL5, SLC4A8, COL11A2, PCSK5, SMAD3, MARCHF11, MATCAP1, NLRP3, INPP5F, MZF1, IL9R, CPED1, FAM234A, APBB3, EFNA5, GNG7, CYP2C18, MMP11, MCM6, PTTG1, NPEPL1, PCDHB3, CKMT2, DBNDD1, NLGN2, DNMBP, RHBDF2, C1orf198, GLIS2, RUMY3, PCDHGA2, NDNF, IFT81, NUDT18, DISP2, FBXL7, SPRY4, WHRN, ORAI3, ZMAT3, PLXNB1, COL18A1, TBL1X, MAFF, RASGRP1, TCF19, ZSCAN2, CD2AP, MYCL, MYBL1, PSAT1, TXNIP, SCARA5, CYP4F3, ZNF610, DCT, ZNF491, SESN3, SRPX2, SGPP2, TCP11L2, SERPIND1, ADAMTS7, ATP8A1, PSG5, CDH6, LRP5, ETV5, MAPT, XKR4, OCA2, DRAXIN, EDN1, INPP5D, DLX5, ACTA2, NCAPG2, SDC2, HLA-DRB5, FDXR, DENND6B, PPP1R3F, LRRC75A, ZBTB20, GASK1B, ZNF554, NCKAP5L, CYB5R2, CIMAP1B, CGB2, ESR2, LAPTM5, NRBP2, LYPD3, CFAP20, VEPH1, THTPA, SPATA31G1, CD163L1, C16orf86, PBX1, CDC42EP3, KRABD3, CELSR2, PHYHIP, RUNX1T1, ZNF580, HJURP, CST7, CDC6, NPAS3, GLIPR2, DECR2, IGSF9, MYOZ2, EP400, COL6A3, MGLL, FAM13C, PLP1, BMP2, SLC34A3, FOXD3, CTDSPL, ID4, ERCC6L, PYROXD2, TAFA2, PBK, DNAH7, BBS2, EFNA4, CTSW, LMOD1, PODXL2, ZNF630, PLPP7, SDIM1, SPTBN4, PLIN4, FBXO44, MB21D2, MND1, JUND, FILIP1L, HFE, TRAK2, HDAC9, GPSM1, ANO4, TGFBI, OLIG1, CNN1, GXYLT2, GTF2IRD2B, LTBP1, RAB11FIP4, CALCOCO1, NID2, XXYLT1, TP53INP1, OLAH, SLC2A11, TSNAXIP1, NEFL, TCTN1, LRRIQ1, MATN2, CGB5, PAPPA, EPHB1, TMEM91, JPH2, HOXB9, RHEBL1, MFSD12, GOLGA8S, APLP1, PTPRS, SLC16A12, TMEM45A, ATP8B1, L1CAM, DNM3, GABARAPL1, BDH1, HNMT, TRAPPC6A, LRRFIP2, SAMD10, FGF2, OLFML2A, TIAM2, RHPN1, CFAP46, NKAIN1, PHF21B, CGAS, RRAD, MAPRE3, GSTM2, ACKR3, PSAP, ZNF616, IL15, FAM117A, CDK2, PCDHB8, TMEM250, KLF2, ACCS, CFAP96, NREP, HLA-DMA, HSF4, CFAP65, ABCA12, KRT14, NFE2, KDM5B, GALNS, LILRB3, KIFC2, SLC44A2, HMGCL, SCN9A, MICALL2, CGREF1, RSPH3, PLA2G4C, ACTN2, LOXL4, NKD1, EGFL7, TST, H6PD, SLC29A4, HOXB13, ZFYVE16, TMEM150A, TXNRD3, SLC16A3, STIL, LENG9, CLDN18, MAD2L1, CCN5, SYP, BTG2, ZNF497, PSKH1, NAA50, ARID5A, SLC33A2, PCDHB15, REEP6, VASH1, MCTP1, ZNF667, PKDCC, TRIM9, GATA6, ODAD4, NAV3, EXD3, INPP5J, MUC19, CENPI, NOSTRIN, FAM167B, PRKN, GPR4, MMP15, EFEMP1, NATD1, CKLF, ASIC1, AUNIP, DLX4, RUMY2, TMEM88, TMEM198, DEPP1, TAS2R46, NAT2, MAML2, MMP24, STXBP5L, LRFN3, MAMDC4, GALNT12, RGL3, BAZ2B, PYGB, LARGE1, NXN, PANK1, E2F2, PFKL, CXCR4, ENOSF1, PPM1J, HLA-DMB, CHPF, PALM2AKAP2, DNAJC28, FOXO4, SPATS2L, ZNF775, FBXL8, FAM111B, LYZ, CCL2, ID3, LRRC8C, TEAD2, ADAMTS19, SEPTIN5, MMP17, SLC44A5, CACFD1, CCDC92, HES4, SIGLEC15, NRGN, LRRC56, TMEM232, EFNB3, FABP7, ZNF367, DYRK1B, AURKA, ABCB4, ACSL1, MOXD1, ZNF469, KRT12, CHRD, H4C14, SIGIRR, PLTP, ZNF117, SATB1, DHRS3, ZNF563, TTC12, SYNE2, NDST3, SYT7, DDR1, SLC29A2, STOX2, DOCK10, GXYLT1, ADAMTS13, IFT70A, PRRT1, TBC1D3B, FANCI, PDZD4, TM7SF2, AHRR, TP53INP2, PTPRZ1, MAGED4B, RAB26, SBK1, NTRK2, ARHGEF37, COL16A1, PLAT, LENG8, HNF4G, RNF150, NHLH2, SLC29A3, TMEM240, KSR2, LIN7A, FAM110B, TMEM229B, PDLIM4, NEURL1B, HLA-A, GP6, VASP, PPFIA4, TPCN2, BTBD19, GLIS3, ADARB1, HLA-DRB3, RASSF3, TNFRSF19, POU5F1, SNAPC1, PIK3IP1, ATOH8, ZFPM1, MAGED4, FAM78B, BEND5, SDC3, SMAD6, SLC16A7, PACS2, IQCE, TP53TG3, ARHGAP4, MAF, PIGQ, CGB7, SOX2, HLA-F, S100B, FZD3, GNAZ, TTLL1, PRICKLE2, MMP25, RHOB, OMP, FST, DUSP8, ZNF837, KRT15, CAPS, PSMC3IP, NPC1, BFSP1, SH2B2, ACAP3, SHANK3, NFATC2, MELTF
